Gene lists read by software from the paper's tables and supplementary files (Rummagene). Names were converted to human gene symbols, whatever the organism studied; row order is not kept.

Genes (12): ACTB ALDH1A3 APOA4 CYP1A1 DHCR7 FDPS FMN2 GAPDH MVD NIPAL1 NR4A1 SPATC1L
Column: 41598_2025_4330_MOESM1_ESM.xlsx-Supplementary_Table_S2-Unnamed_0

Genes (41): AGBL2 ALDH1A3 APOA4 ASB5 CA3 COL28A1 COL6A5 CUX2 CYP1A1 DCDC2 DHCR7 EXD1 FCRL3 FDPS FMN2 H1-5 IL9R INSIG1 KCNT2 KIF14 LMNTD1 MVD NEFH NIPAL1 NR4A1 PEMT PPDPFL PPP1R27 PSPH SERPINI2 SLC15A2 SLC30A8 SLC45A3 SNAI2 SPATC1L SQLE SSTR5 SYT1 TSPO TTC21A ZNF585B
Column: 41598_2025_4330_MOESM1_ESM.xlsx-Supplementary_Table_S4a-Unnamed_0

Genes (155): ABCA12 ACSS2 AIG1 ALDH1A3 ALDH1L1 ANO1 APOA1 APOA4 APOC3 APOD ARFIP2 ARHGEF19 ARMC12 ASAH2 ASB5 ATP8B4 CA3 CCNA1 CDHR5 CFAP206 CFAP44 CHMP4C COL28A1 COL6A5 CPQ CSAD CTSZ CYP1A1 DCDC2 DCHS2 DHCR24 DHCR7 DHX58 DLK1 EIF2AK2 ELAVL2 EPSTI1 ERICH4 EXD1 FABP1 FADS1 FADS2 FANCD2 FASN FBN3 FCRL3 FDPS FETUB FMN2 FOS GABRG1 GPAT3 GPX3 GRIK2 GUCA2B H1-5 HAPLN3 HERC6 HK3 HMGCS1 HSD17B7 HTATIP2 HTR4 IFI44L IKBKE IL1B IL9R INSIG1 IRF9 ITGAM KCNH5 KCNT2 KCTD14 KIF14 KRT77 LAMA2 LDHB LDLR LMNTD1 LRRC23 MCEMP1 MEIOB MFSD2A MIF MIOX MROH6 MSMO1 MUC5AC MVD MVK MX1 NEK10 NIPAL1 NMRAL1 NOSTRIN NOX5 NR4A1 NSDHL NTAN1 NUDT8 OCIAD2 ODC1 PARP3 PDK4 PEG3 PEMT PEX11A PFKFB4 PLK4 PPDPFL PRUNE2 PSPH PTPRR RDH11 RETSAT RFX8 RIGI RNASE6 RNF213 RPH3AL RSAD2 RTP3 RTP4 S1PR3 SCD SERPINI2 SH3GL2 SLC12A1 SLC15A2 SLC17A8 SLC22A4 SLC45A3 SLC51B SLCO2A1 SNAI2 SPATC1L SPMIP7 SPTB SQLE SSTR5 TM7SF2 TMEM132B TNFRSF9 TRIQK TSKU TSPAN15 TSPO TTC21A VCAN XAF1 XPNPEP2 ZDBF2 ZNF382 ZNF585B ZNFX1
Column: 41598_2025_4330_MOESM1_ESM.xlsx-Supplementary_Table_S4b-Unnamed_0

Paper: PMC12137654
